Paper: PMC12249573
Source: Rummagene, which extracts columns of genes from supplementary tables. Genes are given as human symbols even where the study used another organism, and not in the table's order.

Column: ijms-26-06418.nxml-Table_1-Parameter
Genes (7): TPO, DIO1, TFF3, TIMP1, HMGA2, FN1, SLC26A7
